Gene lists read by software from the paper's tables and supplementary files (Rummagene). Names were converted to human gene symbols, whatever the organism studied; row order is not kept.

Genes (1374): A2M AACS AAR2 ABCA9 ABCB9 ABCC2 ABCC9 ABCF1 ABHD14A-ACY1 ABHD14B ABHD18 ABI2 ABRAXAS2 ABTB2 ABTB3 ACAA2 ACACA ACO1 ACOT11 ACSF2 ACSM1 ACSM6 ACTN1 ACTN4 ACTR1A ACTR3B ACVR2A ADAM11 ADAMTS17 ADCK5 ADGRA2 ADGRA3 ADGRB3 ADGRE2 ADGRE3 ADGRL3 ADGRV1 ADH1B ADH4 ADK ADORA3 AFAP1 AFDN AFF3 AGAP1 AGBL4 AGMO AGO1 AHCY AK4 AKAP1 AKAP12 AKAP13 AKAP6 AKAP8L AKAP9 AKNA AKR1C1 AKR1C3 ALB ALDH1A1 ALDH1A2 ALDH2 ALPK3 AMBRA1 AMHR2 AMOTL2 ANHX ANK2 ANKRD11 ANKRD13B ANKRD17 ANKRD24 ANKRD31 ANKRD36 ANKRD44 ANKRD54 ANKS1A ANKS1B ANO10 ANO3 ANO4 ANO9 ANOS1 AP2A1 APBA1 APBB3 APOA4 APOB APOD ARB2A ARFGAP3 ARFGEF1 ARFGEF3 ARHGAP19 ARHGAP26 ARHGAP33 ARID1B ARID2 ARL15 ARRDC3 ARRDC5 ART3 ARVCF ASB4 ASF1B ASH1L ASPH ASXL2 ATF5 ATG10 ATG12 ATG7 ATP10A ATP11A ATP2B2 ATP5MF-PTCD1 ATP8A2 ATP9A ATXN1 ATXN10 AUH AUTS2 AVL9 AXIN1 BABAM2 BACH2 BANF2 BANK1 BAP1 BAZ1A BAZ2B BBOF1 BBX BCAS4 BCL2 BCL2L11 BCLAF1 BDP1 BEND7 BEST4 BFSP2 BICRA BICRAL BIRC6 BLTP3A BMAL1 BMAL2 BMS1 BRD10 BRD9 BRIP1 BRPF1 BSND BTBD2 BTBD9 BZW1 C11orf58 C1S C1orf21 C2 C5 C6orf62 C9orf57 CABLES1 CABP7 CACHD1 CACNA1A CACNA1G CACNA2D2 CACNA2D3 CADM2 CADPS2 CALD1 CALN1 CAMK1D CAMK1G CASP8 CASP9 CBFA2T2 CBX5 CBY2 CCDC12 CCDC169-SOHLH2 CCDC170 CCDC40 CCDC57 CCDC73 CCNA2 CCND1 CCNG2 CCNT1 CCNT2 CCNY CCSER1 CCZ1 CD33 CD37 CDC25C CDC37L1 CDC42SE2 CDC73 CDH1 CDH12 CDH18 CDH23 CDH26 CDH4 CDH9 CDHR4 CDK14 CDK19 CDK2AP1 CDK5RAP1 CDK5RAP2 CDKAL1 CDKN2A CDKN2C CEACAM5 CELF5 CELSR1 CELSR2 CEP128 CEP83 CERS6 CERT1 CES1 CFAP251 CFAP299 CFAP57 CFAP61 CFAP70 CFH CGN CHCHD3 CHEK2 CHL1 CHN1 CHN2 CHRM3 CHRNA6 CHST10 CHST8 CILK1 CKAP5 CLDN10 CLDN14 CLINT1 CLIP1 CLMP CLOCK CLPX CLTC CLVS2 CLYBL CNDP2 CNN2 CNOT4 CNST CNTN5 CNTN6 CNTNAP2 CNTNAP3B COL21A1 COL27A1 COL4A1 COL5A3 COPB1 CORIN CORO2A CPA6 CPQ CPS1 CPXM2 CRACDL CRHR1 CRIM1 CRIPTO CRY2 CRYGS CRYL1 CSGALNACT1 CSMD1 CSNK1G1 CSRNP3 CSTF3 CTBP2 CTCF CTNNA3 CTNNB1 CUX1 CUX2 CYFIP1 CYP2C19 CYP2C9 CYP3A7 CYS1 DAB1 DAO DAPK2 DCAF12 DCAF5 DCAKD DCUN1D1 DDX10 DEFB119 DENND1C DENND2B DESI1 DGCR2 DGCR8 DGKG DHODH DHRS3 DIAPH2 DIAPH3 DIS3L2 DKK3 DLGAP1 DLGAP2 DMGDH DMXL1 DNAH1 DNAH14 DNAI1 DNAJC1 DNAJC5B DNAJC9 DNAL1 DNM1L DOCK1 DOCK10 DOCK4 DOCK6 DOCK9 DOP1B DOT1L DPP6 DPY19L4 DPYD DRC11 DSCAM DSE DTNA DTNBP1 DUSP16 DZANK1 E2F8 ECHDC2 EDA EDEM2 EDIL3 EEF2 EEF2K EEPD1 EFCAB11 EFCAB6 EFCAB7 EFCC1 EFHC2 EFHD1 EFR3A EHBP1 EIF2S2 EIF4A2 EIF4G1 ELF2 ELFN2 ELK1 ELL ELMO1 ELP4 EMCN EML1 EMP3 ENPP2 ENPP6 ENTREP2 EPB41L4B EPB42 EPHA5 EPHA7 ERBB4 ERBIN ERCC8 ERICH1 ERO1A ERRFI1 ESCO1 ESRRG EVA1A EVX1 EXOC4 EXOC6 EXOC6B EXT1 EXTL3 EYA1 EYS FAF1 FAM107A FAM13B FAM168A FAM169A FAM171B FAM177B FAM20C FAM228B FAM3D FARS2 FBN1 FBP2 FBXL17 FBXL20 FBXL5 FBXO41 FBXO42 FBXO5 FBXW7 FCGR3A FCGRT FCRL5 FGD4 FGF20 FGF8 FGFR1 FGGY FHIT FKBP8 FNDC3A FNDC3B FOXN3 FOXP1 FOXP2 FOXP4 FRY FRYL FSTL5 FTO FUBP1 FUBP3 FXYD5 FYCO1 FYRD1 GALNT13 GALNT14 GALNTL6 GANAB GAS2L2 GBE1 GBF1 GCK GCNT3 GDI2 GDPD4 GGT5 GHR GID4 GLG1 GLRA2 GLRX GLS GMDS GNAI1 GNAQ GOLM2 GOLPH3 GOT2 GPAM GPAT4 GPBAR1 GPC3 GPC5 GPC6 GPHN GRAMD1C GRB10 GRB14 GRB2 GREM2 GRIA3 GRID2 GRIK2 GRIK3 GRM3 GRM7 GTF3C1 GUCD1 HAP1 HBG2 HDAC9 HDC HEATR4 HECTD4 HECW2 HELZ HEYL HHAT HIBADH HIVEP1 HLA-DQA1 HLA-DQB1 HLA-DRB5 HLCS HMGCLL1 HNF4G HNRNPA1 HNRNPC HNRNPCL1 HNRNPM HORMAD1 HORMAD2 HOXA3 HOXB8 HPS5 HRG HS1BP3 HSD17B11 HSF2BP HSPA14 HSPA4L HSPA9 IBTK ICAM3 IDI1 IFFO2 IFT140 IFT54 IGSF5 IKBIP IL15 IL1RAPL2 IL23R IL31RA IL34 IL6ST IL7 IMMP1L IMMP2L INA ING3 INHBE INKA1 INPP4A INPPL1 INSL6 INTS2 IP6K1 IQCH IQCJ-SCHIP1 IQGAP2 IQGAP3 IQSEC3 IRS1 ITFG1 ITGA1 ITGB2 ITPK1 ITPKB ITPR2 ITSN1 ITSN2 JADE2 JADE3 JAZF1 JMJD1C KALRN KANSL1 KBTBD6 KCNC1 KCNH1 KCNIP4 KCNMA1 KCNN3 KCNQ1 KCNQ4 KCTD2 KCTD9 KDM2A KDM2B KDM3B KDM4B KEAP1 KHDC4 KIAA0232 KIAA0586 KIAA2013 KIF12 KIF14 KIF16B KIF18A KIF26B KIF3B KIFAP3 KIR3DL1 KIRREL2 KISS1 KIT KLF12 KLHL12 KLHL14 KLHL15 KLHL20 KLHL29 KMT5B KNG1 L3MBTL3 L3MBTL4 LAIR1 LAMA3 LAMB3 LANCL2 LARGE1 LARS2 LCLAT1 LCP1 LDHB LDLRAD3 LDLRAD4 LEUTX LGI3 LGR5 LHFPL3 LHX2 LILRB3 LIME1 LIN52 LINGO1 LIPC LMAN1L LMAN2L LMTK2 LNPK LONRF2 LPP LRBA LRMDA LRP1B LRP5 LRP6 LRRC34 LRRC42 LRRC43 LRRC4C LRRC69 LRRC9 LRRFIP2 LRSAM1 LSAMP LSM14A LSM5 LTBP1 LY86 LYZL1 MACF1 MACROD1 MACROD2 MAD1L1 MAGI1 MAGI2 MALRD1 MAML1 MAML3 MAP2K2 MAP3K2 MAP3K20 MAPK1 MAPT MARCHF7 MARCHF8 MARK3 MASP1 MAST4 MASTL MATN2 MBD5 MBOAT2 MCCC1 MCM9 MDGA2 MDM2 MECOM MED13 MEF2A MEIOB METTL15 MGARP MGAT4A MGMT MIB1 MICAL3 MICU1 MINPP1 MIS18BP1 MOB3A MOK MON1A MPP2 MPPED1 MR1 MRGPRD MRNIP MRPL13 MRPS21 MRPS31 MSH2 MSI2 MSR1 MTA3 MTBP MTCH2 MTERF3 MTHFD1L MTHFS MTO1 MTPAP MTRF1L MTSS1 MTUS1 MUC12 MUC7 MVB12B MXD1 MYBPC1 MYO19 MYO1D MYO1E MYO3B MYO5A MYO7B MYOM3 MYOZ3 MYT1L MYZAP MZT1 NAALADL2 NAV2 NBAS NBEA NBN NBPF6 NCALD NCAM2 NCAN NCEH1 NCKAP5 NCOA1 NCOA4 NCOA6 NCOR1 NDRG4 NDST4 NDUFA10 NDUFAF2 NDUFAF6 NECTIN3 NEGR1 NELFA NEMP1 NFE2L2 NFIC NFKBIB NFX1 NHSL1 NINJ2 NKAIN2 NLK NLRP9 NOD1 NOL8 NOP53 NOTCH2 NOVA1 NPAS1 NPDC1 NPHS1 NPNT NR2E1 NR3C2 NR6A1 NRG1 NRG3 NRP1 NRXN1 NRXN3 NSD1 NSD2 NSUN2 NT5DC1 NT5M NTM NTN1 NUDT2 NUDT3 NUP188 NUP210 NUSAP1 NXN NXPH1 NYAP1 NYAP2 NYNRIN ODAD2 ODC1 OLFM3 ONECUT3 OPA3 OPCML OR8K1 ORC1 OSBP2 OSBPL10 OSBPL9 OSTN OXSR1 P3H2 PACRG PAK4 PALM2AKAP2 PAPSS2 PARD3 PARD3B PARN PARP15 PARP2 PARP8 PATJ PBX1 PCBP1 PCBP2 PCCA PCDH11X PCDH11Y PCDH15 PCGF1 PCSK5 PDCL2 PDE4D PDE4DIP PDE6C PDE6G PDE7B PDE8B PDGFRA PDLIM2 PDP1 PDXK PDZRN3 PEAK1 PEDS1-UBE2V1 PEX2 PEX5L PFKFB2 PGAP3 PGM2L1 PHACTR2 PHACTR4 PHF8 PHYHIP PID1 PIDD1 PIEZO2 PIGU PIK3AP1 PIK3R2 PISD PITPNB PITPNC1 PITPNM2 PKD1L3 PKLR PKP4 PLAGL1 PLCB1 PLCD4 PLCXD2 PLEC PLEKHA5 PLEKHA6 PLEKHA7 PLEKHB2 PLEKHG6 PLEKHH3 PLEKHO1 PLOD2 PLPP3 PLS3 PLXDC1 PLXNA2 PNPLA7 POLA2 POLB POLH POLN POLR3B POM121C PPA2 PPARA PPARGC1A PPFIA1 PPFIBP2 PPM1E PPP1R12B PPP1R12C PPP2R1B PPP3CB PPP3CC PPP4R2 PPTC7 PRELID2 PREX2 PRICKLE1 PRICKLE3 PRKACA PRKAR1A PRKCA PRKCE PRKCH PRKDC PRKG1 PRKN PRKRA PRMT1 PRPH PRR16 PRR3 PRR4 PRSS51 PSD3 PSG9 PSMA1 PSMA3 PSME3IP1 PSPH PTCH2 PTEN PTGES3 PTGIS PTH2R PTK2 PTK2B PTPN11 PTPN13 PTPN2 PTPN4 PTPRB PTPRD PTPRF PTPRJ PTPRK PTPRM PTPRN2 PTPRU PXYLP1 PYHIN1 QTRT2 R3HCC1L RAB11FIP1 RAB11FIP3 RAB11FIP5 RAB26 RABGAP1L RABL3 RAD51B RAD9B RAI14 RALYL RANBP17 RAPGEF1 RBFOX2 RBL1 RBL2 RBM20 RBM47 RBMS3 RBPMS2 RCC2 RD3 RELN RELT REN REV1 RFC1 RGPD3 RGS12 RGS7 RHBDL3 RHOF RHOT1 RHPN1 RHPN2 RIDA RIGI RIIAD1 RIPOR1 RIPOR3 RND2 RNF144A RNGTT ROBO1 ROPN1 RORA RPA2 RPAP1 RPH3AL RPL7L1 RPLP1 RPRD2 RRAGD RRBP1 RREB1 RSBN1L RSPH10B RTF1 RTL9 RUFY3 RUNX1 RXRA S100PBP SACK1A SACS SAFB SAMD11 SAMD12 SAMD4A SANBR SAR1B SAV1 SBF1 SBNO2 SCAP SCGB1A1 SCN11A SCUBE2 SCYL3 SDHA SDK1 SEC24D SELENOP SEMA3A SEMA4A SEMA5A SEMA6D SENP7 SETD4 SETD7 SEZ6 SEZ6L SF3A2 SGCD SGCZ SH2D7 SH3BP2 SH3RF2 SHANK2 SHB SHISA9 SHPK SHROOM4 SIK2 SKAP1 SLC13A1 SLC14A2 SLC15A1 SLC16A5 SLC17A8 SLC1A3 SLC1A6 SLC20A2 SLC24A3 SLC25A28 SLC25A45 SLC26A9 SLC28A1 SLC2A2 SLC35A2 SLC35D2 SLC35E2B SLC35E3 SLC38A1 SLC39A14 SLC39A2 SLC39A4 SLC44A5 SLC9A9 SLCO1C1 SLCO2B1 SLCO5A1 SLIT2 SMAD3 SMARCA1 SMARCA4 SMG6 SMOC2 SMYD2 SNAP23 SNAPC4 SNCAIP SND1 SNTB1 SNTG1 SNTG2 SNX1 SNX29 SORBS1 SOX5 SOX6 SP3 SPAG1 SPATA16 SPATA9 SPATC1L SPECC1 SPECC1L SPHK1 SPIDR SPMIP2 SPOCK2 SPOPL SPPL2A SPRED2 SPSB1 SPTBN1 SPTSSB SREBF1 SRGAP3 SRPK1 SRPK2 SSBP3 SSH2 ST18 ST3GAL1 ST3GAL2 ST3GAL3 ST8SIA3 STAC STAG1 STARD10 STARD13 STIM1 STK11 STK24 STK3 STN1 STOM STOX1 STPG2 STRBP STS STX8 STXBP1 SUCLG2 SUGCT SUSD6 SVIL SYNE2 SYNPO SYT11 SYT12 SYT7 SZT2 TAC3 TAF12 TAFA2 TAPBPL TAS2R14 TBC1D15 TBC1D22A TBC1D5 TBC1D8 TBX15 TCEA3 TCERG1L TCF7L2 TCP11L1 TDRD10 TECTB TENM2 TET2 TF TFR2 TGFBR1 TGM2 THADA THEMIS THOC5 THRAP3 THSD1 THSD4 THSD7A THSD7B TIAM2 TICAM2 TIMM17B TK2 TLN2 TMCO4 TMEM116 TMEM120B TMEM135 TMEM154 TMEM169 TMEM17 TMEM18 TMEM200A TMEM216 TMEM217 TMEM220 TMEM225B TMEM44 TMEM50A TMEM94 TMF1 TMOD1 TMPRSS11F TMTC1 TMTC2 TNFAIP8 TNFRSF19 TNIK TNK2 TNN TOPBP1 TOX2 TPK1 TPSB2 TRAK1 TRAM1 TRAPPC3L TRAPPC9 TREML2 TRIB1 TRIM13 TRIM14 TRIM22 TRIM55 TRIM66 TRIO TRIOBP TRPM3 TRPS1 TSGA10 TSHZ2 TSHZ3 TSLIG3C TSPEAR TSPO TTBK2 TTC23L TTC28 TTC34 TTC7A TTC7B TTI1 TTLL1 TUBG1 TXNL1 TXNL4B TYK2 TYRO3 UBAP1 UBAP2 UBASH3B UBE2L6 UBE2R2 UBE3C UBN2 UBR5 UBXN7 UGDH UGT1A6 UNC13A UNC13B UNC79 UPF2 UPK3B USP12 USP13 USP24 USP34 UTP23 UTS2B UTY UVRAG UXS1 VAPB VAT1 VDR VKORC1L1 VPS13B VPS13D VPS9D1 VSX2 VTI1A WAC WDHD1 WDR27 WDR35 WDR47 WDR7 WDR88 WDR89 WIPF2 WLS WNK1 WRN WWC1 WWOX XCL2 XPO1 XPO6 XRCC4 XRN1 XRRA1 YARS2 YBX3 YIPF4 YIPF6 YPEL1 YWHAZ YY2 ZBTB16 ZBTB20 ZBTB32 ZBTB7B ZC3H4 ZCCHC7 ZDHHC11B ZDHHC7 ZFAND6 ZFAT ZFHX3 ZFP30 ZFP36L2 ZFPM2 ZHX3 ZMAT5 ZMIZ1 ZMYM2 ZMYND12 ZMYND8 ZNF207 ZNF217 ZNF236 ZNF251 ZNF28 ZNF280D ZNF292 ZNF3 ZNF337 ZNF383 ZNF385B ZNF408 ZNF410 ZNF423 ZNF536 ZNF540 ZNF573 ZNF578 ZNF592 ZNF607 ZNF638 ZNF66 ZNF664 ZNF682 ZNF704 ZNF708 ZNF791 ZNHIT3 ZNRF3 ZP3 ZRANB3 ZSWIM5 ZXDC
Column: 41467_2017_1358_MOESM4_ESM.xlsx-Feuil1-Unnamed_5
Caption: we sequenced the genomes of 44 liver tumors surgically resected in Europe (Supplementary Table **1**)  Supplementary Data 1

Genes (1374): A3GALT2 AACS AAR2 ABCA9 ABCB9 ABCC8 ABHD14A ABI2 ABTB2 ABTB3 ACACA ACO1 ACSBG1 ACSM1 ACSM6 ACTL6B ACTN1 ACTN4 ACTR3B ACVR2A ADAMTS17 ADGRA3 ADGRB3 ADGRG6 ADGRL3 ADGRV1 ADH1B ADH4 ADK ADORA3 AFDN AFF3 AFP AGAP1 AGBL1 AGBL4 AGMO AGO1 AIM2 AKAP1 AKAP13 AKAP6 AKAP8L AKAP9 AKNA AKR1C3 ALB ALDH1A2 ALDH2 ALG6 ALMS1 ALPK3 AMBRA1 AMER1 AMER2 ANHX ANK1 ANKRD11 ANKRD13B ANKRD17 ANKRD24 ANKRD31 ANKRD36 ANKRD54 ANKS1B ANO10 ANO4 ANOS1 AOPEP AP3S1 APAF1 APOA4 APOD APOL3 ARB2A ARFGAP3 ARFGEF1 ARFGEF3 ARHGAP11A ARHGAP26 ARHGAP33 ARHGAP42 ARHGEF2 ARHGEF38 ARID1B ARID2 ARID4A ARL15 ARL17B ARMC12 ARRDC5 ARVCF ASAP3 ASB13 ASH1L ASPH ASXL1 ASXL2 ATAD1 ATAD2B ATF7IP ATG10 ATG16L2 ATG7 ATL2 ATP10A ATP11A ATP2B2 ATP2C2 ATP5MC2 ATP9A ATXN1 ATXN10 AUH AUTS2 AVL9 AXIN1 B4GALT2 BABAM2 BACH2 BAG4 BANF2 BANK1 BAZ1A BBOF1 BBX BCL2 BCLAF1 BFAR BFSP2 BICRA BICRAL BIRC6 BLTP3A BMP1 BMS1 BOLL BRIP1 BSND BTBD2 BTBD9 BZW1 C11orf68 C1S C1orf21 C1orf87 C2 C4BPA C6orf62 C9orf57 CAB39L CABP7 CACNA1B CACNA2D2 CACNA2D3 CADM2 CADPS2 CALCB CALD1 CALN1 CAMSAP2 CAPN12 CAPRIN1 CARMIL2 CASP8 CASP8AP2 CBFA2T2 CBX3 CBY2 CCDC12 CCDC167 CCDC169-SOHLH2 CCDC40 CCDC57 CCNA2 CCND1 CCNG2 CCNT1 CCNY CCSER1 CCT6A CCZ1B CD36 CDC37L1 CDC42SE2 CDC73 CDCA2 CDH1 CDH12 CDH18 CDH23 CDH26 CDH4 CDHR4 CDK14 CDK19 CDK5RAP1 CDKAL1 CDKN1A CDKN2C CELF5 CELSR1 CEP128 CEP192 CEP350 CEP55 CERS6 CERT1 CES5A CFAP251 CFAP299 CFAP57 CFAP58 CFAP61 CFAP69 CFAP70 CHCHD3 CHD2 CHLSN CHMP3 CHN2 CHRM3 CHRNA2 CHRNA9 CHST10 CHST7 CHUK CIAO2A CIB2 CILK1 CIRBP CKLF-CMTM1 CLDN14 CLIP1 CLMP CLPB CLVS2 CMTM8 CNDP1 CNN2 CNOT4 CNST CNTFR CNTN2 CNTN5 CNTN6 CNTNAP2 CNTNAP3B CNTRL COL21A1 COL4A1 COL5A3 COLQ COPS6 COPZ1 CORIN CORO2A CPA6 CPEB2 CPEB4 CPLX3 CPNE1 CPQ CPS1 CPXM2 CRACDL CREB3L3 CREBRF CRIM1 CRIPTO CSGALNACT1 CSMD1 CSMD2 CSTF3 CSTPP1 CTBP2 CTCF CTNNA2 CTNNA3 CTNNB1 CUX2 CYFIP1 CYP2B6 CYP2C9 CYP3A5 CYP3A7 CYS1 DAB1 DACH2 DAD1 DAO DCAF12 DCAF5 DCAKD DCC DCUN1D1 DECR1 DEFB119 DENND1C DENND2B DENND3 DESI1 DGAT2 DGCR2 DGKG DGKH DHTKD1 DHX57 DIAPH3 DIP2A DIXDC1 DKK3 DLG2 DLGAP1 DLGAP2 DMGDH DMXL1 DNAH14 DNAH5 DNAH7 DNAJB1 DNAJC1 DNAL1 DNASE1L3 DNHD1 DNM1L DOCK1 DOCK10 DOCK4 DOCK9 DOP1B DOT1L DPEP2 DPF3 DPH7 DPP6 DPYD DRC11 DSCAM DSP DTNA DTNBP1 DUSP16 DZIP1 E2F6 E2F8 EBAG9 EDA EDEM2 EDIL3 EDRF1 EEPD1 EFCAB14 EFCAB6 EFCC1 EFHC2 EFHD1 EGFR EHBP1 EHBP1L1 EIF2B5 EIF2S2 EIF3H EIF4EBP1 EIPR1 ELFN2 ELMO1 ELP4 EMC3 EML1 EMX1 ENPP2 ENPP6 ENTPD5 ENTPD7 EPB41 EPB41L4B EPB41L5 EPB42 EPHA5 EPHA7 EPHX2 ERBB2 ERBB4 ERBIN ERGIC1 ERICH1 ERRFI1 ESCO1 ETF1 ETNPPL EVA1A EVX1 EXOC4 EXOC6B EXPH5 EXT1 EXTL3 EYA1 EYA2 EYS F5 F9 FAH FAM107A FAM171B FAM20C FAM227B FARS2 FBN1 FBP2 FBXL14 FBXL17 FBXL5 FBXO42 FBXW7 FCGR2B FGD4 FGF20 FGF8 FGFR1 FGL1 FHIT FKBP5 FLNB FLOT2 FNDC3A FNDC3B FOXK2 FOXN3 FOXP1 FOXP2 FRAS1 FRY FSTL4 FSTL5 FTO FUBP3 GAGE12I GALNT13 GALNT3 GALNTL6 GANAB GBE1 GBF1 GCK GCNT3 GDA GDPD1 GDPD4 GDPD5 GEMIN7 GGA3 GGNBP2 GGT1 GGT5 GHR GID4 GINS4 GIPC2 GJB7 GLRA2 GMDS GNAI1 GNAQ GNB1 GNB5 GNL3 GNL3L GOLM2 GPAM GPATCH1 GPBAR1 GPC3 GPC5 GPC6 GPHN GPSM2 GRAMD1C GRB10 GRB14 GRB2 GREM2 GRHL3 GRIA3 GRID2 GRIK2 GRIK3 GRM3 GRM7 GSE1 GTF2E1 GTF2H1 GUCA1B GYPB HAUS2 HAVCR1 HDAC9 HDC HEATR4 HECW2 HELB HHAT HHATL HIBADH HIVEP1 HLA-DQA2 HLA-DQB2 HLA-DRB5 HLCS HMCN1 HMMR HNF4G HNRNPA1 HNRNPC HNRNPH3 HNRNPM HPN HSD17B6 HSPA14 HSPA9 HVCN1 IBTK IFFO2 IFT140 IFT88 IGFL4 IL12RB2 IL1RAPL2 IL34 IL6ST IL7 IMMP1L IMMP2L INA INHBE INKA1 INPP4A INPPL1 INSL6 INTS2 IPO7 IQCH IQCJ-SCHIP1 IQGAP2 IQSEC3 IRF2 IRS1 ITFG1 ITGA1 ITGAV ITGB2 ITM2B ITPKB ITPR2 ITSN1 ITSN2 JADE3 JAZF1 JMJD1C JUP KALRN KATNIP KBTBD7 KCNC1 KCNIP4 KCNK13 KCNK2 KCNMA1 KCNQ1 KCNQ4 KDM2A KDM2B KDM3B KHDC4 KIAA0232 KIAA0586 KIF16B KIF26B KIFC2 KIR3DL2 KIRREL2 KLC1 KLF12 KLHL12 KLHL13 KLHL14 KLHL15 KLHL29 KMT2C KMT2E KRI1 KRTAP10-9 KXD1 LAIR2 LAMA3 LAMB3 LANCL2 LARGE1 LARP1B LCK LCLAT1 LCMT1 LCN2 LDLRAD3 LDLRAD4 LEPR LEUTX LHFPL3 LHFPL6 LHX2 LILRA6 LIMD1 LINGO3 LIPC LMAN2L LMNA LMNB2 LMTK2 LMX1A LNPK LONRF2 LRBA LRMDA LRP1 LRP1B LRP5 LRP6 LRRC4C LRRC69 LRRC7 LRRC9 LRRFIP2 LRRIQ4 LRSAM1 LSAMP LSM14A LSM5 LTBP1 LUC7L2 LYZL2 M1AP MACF1 MACROD2 MAD1L1 MAGI1 MAGI2 MAGI3 MALRD1 MAML3 MAOB MAP3K20 MAP7 MAPK1 MAPK8IP1 MAPK8IP3 MAPT MARCHF7 MARCHF8 MARK2 MASP1 MAST3 MAST4 MASTL MATN2 MBD5 MBOAT2 MBTPS2 MCCC1 MCCC2 MCM9 MDGA2 MDM2 MDN1 MED13 MED25 MED27 MEF2A MEF2C MEGF9 MEIOB MEIS2 METTL15 MGARP MGAT4A MGMT MIB1 MICAL3 MICU1 MINDY4 MNMIP1 MOK MON1A MORC2 MPPED1 MR1 MRGPRD MROH2B MRPS21 MSH2 MSI2 MSMB MSR1 MSRA MTCH2 MTERF3 MTHFD1L MTMR12 MTPAP MTRF1L MTSS1 MTX1 MUC12 MUC13 MUC7 MUCL3 MVB12B MXD4 MYBPC1 MYBPHL MYO18B MYO1A MYO1D MYO1E MYO3B MYO5B MYO7B MYOM3 MYOZ3 MYT1L MYZAP NAA25 NAALADL2 NAV2 NBAS NBEA NCALD NCAN NCAPD2 NCAPH2 NCEH1 NCKAP5 NCOA1 NCOA4 NCOA6 NCOR1 NDST4 NDUFAF1 NDUFAF2 NDUFAF6 NDUFC1 NDUFS4 NECTIN3 NEFH NEGR1 NFATC2 NFE2L2 NFIA NFIC NFKBIB NIN NINJ2 NIPBL NKAIN2 NLRP9 NNMT NNT NOL8 NOP53 NOS1AP NOVA1 NPAS1 NPDC1 NPNT NR3C1 NR3C2 NRG3 NRIP1 NRP1 NRP2 NRXN1 NRXN3 NSD1 NSD2 NSD3 NT5DC1 NT5M NTM NUDT19 NUDT3 NUDT9 NUP210 NUP54 NUSAP1 NXN NXPH1 NYAP1 NYAP2 NYNRIN OCRL ODAD2 ONECUT3 OPA3 OPCML ORC4 OSBPL10 OSBPL1A OSBPL9 OSTN OXSR1 P3H2 PACRG PACS1 PACSIN2 PAG1 PALM2AKAP2 PARD3B PARP14 PARP8 PATJ PBX1 PCCA PCDH11X PCDH11Y PCDH15 PCDH19 PCDH9 PCSK5 PDCD10 PDE2A PDE3B PDE4D PDE8A PDE8B PDGFRA PDK4 PDLIM2 PDXK PEAK1 PEDS1-UBE2V1 PEX2 PEX5L PGAP3 PGBDF PGM1 PGM2L1 PHACTR2 PHF10 PHF20 PHF8 PHGDH PHLDB2 PHTF2 PIBF1 PID1 PIEZO2 PIGF PIGL PIGU PIK3C2B PILRB PIRT PITPNC1 PITPNM2 PKD1L3 PKLR PKP4 PLAGL1 PLBD2 PLCB1 PLCD4 PLCE1 PLEKHA5 PLEKHA6 PLEKHA7 PLEKHB2 PLEKHJ1 PLK3 PLOD2 PLPP3 PLS3 PLXDC1 PLXNA2 PLXNA4 PLXNB1 POLH POLK POLN POM121C POMZP3 POP1 PPARA PPEF2 PPFIA1 PPFIBP2 PPP1R12B PPP1R12C PPP1R2 PPP3CC PPP4R2 PPP6R3 PREX2 PRICKLE3 PRKAR1A PRKCA PRKCE PRKDC PRKG1 PRKN PRKRA PRMT1 PRMT5 PRPF18 PRPH PRR3 PRR4 PSD3 PSG8 PSG9 PSMD11 PTAR1 PTCH2 PTCRA PTEN PTGIS PTK2 PTOV1 PTP4A1 PTPN11 PTPN13 PTPN4 PTPRB PTPRD PTPRF PTPRJ PTPRK PTPRM PTPRN2 PTPRU PUM2 PXDNL PYHIN1 QTRT2 R3HDM1 RAB11FIP1 RAB11FIP3 RAB14 RAB26 RAB3GAP1 RAB6A RABGAP1L RAD21 RAD51B RAI14 RALYL RANBP17 RAPGEF4 RARA RASSF6 RBL1 RBL2 RBM10 RBM20 RBM47 RBMS3 RC3H1 RCBTB2 RCC2 RCN3 RCOR3 REEP3 RELN RELT REN RFLNA RFWD3 RGPD3 RGS12 RGS17 RGS7 RGSL1 RHBDD2 RHBDL3 RHPN1 RHPN2 RIDA RIGI RIPOR3 RLF RNASEH2B RND2 RNGTT ROBO1 ROBO3 ROPN1B RORA RPA2 RPAP1 RPH3AL RPL17-C18orf32 RPL35 RPLP1 RPRD1B RPS6KA2 RRAGD RRM1 RSPH10B2 RTN2 RTN4IP1 RUFY3 RUMY1 RUNX1 RUSC1 RWDD1 RXRA SACK1A SAFB SAMD11 SAMD12 SAMD3 SAMD8 SAR1B SBNO1 SCAPER SCARB1 SCN11A SCP2 SCUBE1 SCYL3 SDC2 SDHA SDK1 SEC23B SEC24D SEMA4A SEMA5A SEMA6D SENP7 SET SETD4 SETD6 SFI1 SGCZ SGIP1 SH2B2 SH3BP2 SHANK2 SHB SHISA9 SHPK SHROOM4 SIK2 SIK3 SKAP1 SLC13A1 SLC14A2 SLC15A1 SLC17A2 SLC17A8 SLC1A3 SLC20A2 SLC22A1 SLC24A3 SLC25A26 SLC26A9 SLC27A2 SLC29A3 SLC30A10 SLC35A2 SLC35D2 SLC38A1 SLC38A4 SLC39A14 SLC44A1 SLC44A5 SLC4A4 SLC5A11 SLC60A2 SLC9A9 SLCO2B1 SLCO5A1 SLF1 SLIT2 SLMAP SMAD3 SMARCA1 SMARCA4 SMCO1 SMCO2 SMG5 SMG6 SMG9 SMIM14 SMOC2 SMYD2 SNAPC4 SNCAIP SNRPD3 SNTB1 SNTG1 SNX27 SNX29 SNX31 SNX4 SON SORBS1 SORD SOX6 SP3 SPAG16 SPATA16 SPATA17 SPATA20 SPATA21 SPATA9 SPATC1L SPECC1 SPHK1 SPIDR SPMIP2 SPOCK2 SPPL3 SPSB1 SPTBN1 SPTSSB SQSTM1 SRGAP3 SRSF5 SSBP4 SSH1 SSH2 ST18 ST3GAL1 STAC STAG1 STARD13 STAU2 STK11 STK3 STN1 STOM STOX1 STPG2 STS STX8 STXBP1 SUB1 SUCLG2 SUGCT SUMF1 SVIL SYBU SYMPK SYNE2 SYT11 SYT12 SYT7 TADA2A TAF12 TAFA2 TAFA4 TARS2 TAS2R14 TBC1D15 TBC1D22A TBC1D5 TBC1D8 TBC1D9B TBCD TBX15 TCERG1L TCF12 TCF7L1 TCF7L2 TDP2 TDRD10 TECTB TENM2 TEP1 TEX101 TEX2 TF TFB1M TGM2 THADA THEMIS THOC5 THSD4 THSD7A THSD7B TIA1 TIGD5 TIMM17B TJAP1 TLN2 TMCO4 TMEM120B TMEM125 TMEM132D TMEM135 TMEM17 TMEM200A TMEM209 TMEM212 TMEM216 TMEM217 TMEM220 TMEM225B TMEM44 TMEM50A TMEM63B TMEM94 TMF1 TMOD1 TMPRSS11F TMTC1 TMTC2 TNFSF15 TNIK TNIP1 TNK2 TNN TOM1L2 TONSL TOPBP1 TOX2 TPK1 TPRG1 TPRX2 TPSAB1 TRAIP TRAM1 TRAPPC9 TRIB1 TRIM13 TRIM37 TRIM61 TRIO TRIP11 TRMT44 TRPA1 TRPC5 TRPM3 TRPS1 TSGA10 TSHZ2 TSPAN4 TSPO TTBK2 TTC23L TTC34 TTC6 TTC7A TTC7B TTLL11 TTLL4 TUT4 TYK2 TYRO3 UBAP1 UBAP2 UBASH3B UBE2E3 UBE3C UBR7 UBXN2A UBXN7 UGT1A6 UGT2B4 UGT2B7 UNC13A UNC79 UPF2 UPK3B USP12 USP24 USP34 USP6NL UTRN UTS2B UTY UVRAG UXS1 VAMP8 VAPB VAT1 VDR VKORC1L1 VMP1 VPS13B VPS13D VPS45 VSNL1 VSX2 VTI1A WAC WASHC4 WBP1L WDHD1 WDR37 WDR47 WDR62 WDR7 WDR88 WDR89 WFDC3 WLS WNK1 WNT3 WRN WWOX XCL1 XPO1 XPO6 XRCC4 XRCC5 XRN1 YARS2 YIPF6 YLPM1 YPEL1 YTHDF2 YY1AP1 ZBTB16 ZBTB20 ZBTB32 ZBTB43 ZBTB7A ZC3H7B ZCCHC7 ZCCHC8 ZDHHC11 ZDHHC14 ZDHHC7 ZDHHC8 ZFAND6 ZFAT ZFHX3 ZFP30 ZFPM2 ZMAT5 ZMYND12 ZMYND8 ZNF133 ZNF207 ZNF232 ZNF236 ZNF251 ZNF260 ZNF276 ZNF28 ZNF385B ZNF410 ZNF420 ZNF423 ZNF529 ZNF536 ZNF540 ZNF568 ZNF573 ZNF578 ZNF592 ZNF596 ZNF607 ZNF638 ZNF66 ZNF682 ZNF704 ZNF708 ZNF714 ZNF77 ZNF791 ZNRF3 ZSWIM5
Column: 41467_2017_1358_MOESM4_ESM.xlsx-Feuil1-Unnamed_9
Caption: we sequenced the genomes of 44 liver tumors surgically resected in Europe (Supplementary Table **1**)  Supplementary Data 1

Paper: PMC5670220
